Paper: PMC10764716
Gene lists read by software from the paper's tables and supplementary files (Rummagene). Names were converted to human gene symbols, whatever the organism studied; row order is not kept.

Column: 42003_2023_5732_MOESM3_ESM.xlsx-Supplementary_Data_1-Supplementary_Data_1_Top_100_marker_genes_in_each_cell_type
Caption: from intraocular RB patients and two from extraocular RB patients and integrated public scRNA-seq datasets**1**  Supplementary Data 1
Genes (696): AANAT ABCA1 ACP5 ACTG1 ADD1 ADIRF AGL AHI1 AIF1 AIPL1 ALDOC ALOX5AP AMER2 ANK2 ANK3 ANKRD33 ANP32E ANXA1 APEX1 APLP1 APMAP APOC1 APOE AQP4 ARHGDIB ARL4C ARL4D ARL6IP1 ARR3 ASAH1 ASB8 ASF1B ASPM ATF4 ATP1A3 ATP2B1 ATP5ME ATP6V0E1 ATP6V1G2 AURKA AURKB B2M BASP1 BCAT1 BCL2L13 BCO2 BHLHE41 BIRC5 BLVRB BNIP3 BSG BTF3 BTG1 C1QA C1QB C1QC C1QTNF3 C21orf58 CA2 CABP1 CABP4 CABP5 CACYBP CADM1 CADM2 CADPS CALB1 CALM1 CALM2 CALM3 CAMK2B CAV1 CC2D2A CCDC136 CCDC34 CCL3 CCL4 CCL4L2 CCNA2 CCNB1 CCNB2 CCT8 CD14 CD24 CD59 CD68 CD74 CD9 CDC20 CDC42EP4 CDCA3 CDCA7 CDCA8 CDK1 CDKN2D CDKN3 CEBPB CEBPD CEND1 CENPA CENPE CENPF CENPW CEP55 CHD6 CHD9 CHGA CHRNA3 CIRBP CKAP2 CKAP2L CKAP5 CKS1B CKS2 CLMB CLRN1 CLTB CLU CLUL1 CNGA1 CNGB1 CNGB3 CNN3 CNTNAP2 COL16A1 COL4A3 COL9A2 COX17 COX7A1 COXFA4 COXFA4L2 COXFA4L3 CP CPLX3 CPLX4 CRABP1 CRMP1 CRYAB CRYM CSTB CTSB CTSC CTSD CTSL CTSS CTSZ CUTA CXCL14 CXCL8 CYBA DAPL1 DARS1 DBP DCAF1 DCT DDC DDRGK1 DDX17 DHFR DHRS11 DKK3 DLG2 DLGAP5 DLL3 DNAJB1 DPF3 DRD4 DTYMK DUSP1 DYNLL1 DZIP3 ECHDC2 EEF1A2 EEF1B2 EEF2 EFHC1 EFR3A EGFLAM EIF1 EIF3E EIF3H EIF3L EIF4A1 EIF4A2 ELK4 ELOVL4 EMB ENAH ENDOG ENO1 ENO2 EPB41L2 ESF1 F3 FABP4 FABP7 FAIM FAM107A FAU FBL FBXO16 FBXO5 FCER1G FCGR3A FCGRT FGF12 FRMPD2 FRZB FSTL5 FTH1 FTL FXYD5 GABARAPL1 GABRA1 GADD45G GAP43 GATB GET1 GINS2 GLUL GNAO1 GNAT1 GNAT2 GNB1 GNB3 GNG13 GNGT1 GNGT2 GPM6A GPM6B GPNMB GPR137B GPR155 GPR160 GPR37 GPX1 GPX3 GRIA2 GRK7 GRM6 GRN GSN GTSE1 GUCA1B GUCA1C GUK1 H1-10 H1-2 H1-3 H1-4 H1-5 H2AC13 H2AC14 H2AC20 H2AC25 H2AX H2AZ1 H2AZ2 H2BC21 H3-3A H3-3B H3C2 H4C3 HCST HES1 HHATL HLA-A HLA-B HLA-C HLA-DMA HLA-DMB HLA-DPA1 HLA-DPB1 HLA-DQA1 HLA-DQB1 HLA-DRA HLA-DRB1 HLA-DRB5 HLA-E HMGB1 HMGB2 HMGB3 HMGN1 HMGN3 HMOX1 HNRNPA1 HSP90AA1 HSP90AB1 HSPA1A HSPA1B HSPA5 HSPA6 HSPA8 HSPB1 HSPD1 HSPH1 ID2 ID3 IFI6 IFITM3 IGDCC3 IGF1 IGFBP5 IGFBP7 IGSF21 IMPDH1 IMPG1 IMPG2 ISL1 ITGB2 ITM2B ITPR2 JPT1 KANSL1 KCNB1 KCNJ10 KCNJ14 KCNMA1 KCNV2 KDM5B KDR KHDC4 KIF11 KIF14 KIF20B KIF22 KIF23 KIF2C KIF9 KIFC1 KNL1 KNSTRN KPNA2 KRT222 LAPTM5 LBH LBR LDHB LENG8 LGALS1 LGALS3 LGMN LHX3 LIPA LITAF LIX1 LNP1 LOXL1 LRATD2 LRRC39 LRRIQ1 LRTM1 LSP1 LYZ MAD2L1 MAFB MAP1LC3A MAP4 MAP7 MARCKSL1 MATK MATN2 MCF2 MCM2 MCM3 MCM5 MCM6 MDK MEF2C MEIS2 MFGE8 MGARP MIS18BP1 MKI67 MNDA MPP4 MREG MS4A7 MT-ATP6 MT-CYB MT-ND2 MT-ND3 MT-ND4 MT-ND5 MT1E MT1F MT1G MT1H MT1M MT1X MT2A MT3 MTTP MXD3 MYBL2 MYL4 MYL9 MYO9A NACA NCAPG NCKAP5 NCOR2 NDC80 NDFIP1 NDRG2 NDUFA1 NDUFC1 NECAP1 NEK2 NEUROD4 NFIA NGFR NMU NOVA1 NPC2 NPM1 NPVF NR2E3 NRL NSA2 NTM NTRK2 NUCKS1 NUDT4 NUF2 NUPR1 NUSAP1 OAF OLFM1 OPN1LW OSBP2 PABPC1 PAX6 PBK PCDH9 PCLAF PCP2 PCP4 PCP4L1 PDC PDE4DIP PDE6A PDE6B PDE6G PDE6H PDIA3 PGK1 PIK3R1 PIMREG PIWIL1 PKIB PLA2G4C PLA2G5 PLAUR PLEKHB1 PLIN2 PLK1 PLXDC1 PODXL2 POLR1D PPEF2 PPP2R2B PPP3CC PRC1 PRCD PRDM1 PRKCA PRMT1 PROX1 PRPH2 PRR11 PRSS35 PRXL2A PSAP PTGDS PTN PTP4A3 PTTG1 PVALB PWWP3A RAB3A RAB41 RABL3 RAMP1 RARRES2 RASSF4 RBP3 RCVRN RD3L RDH10 RDH12 RDH8 REEP6 RGR RGS1 RGS16 RGS9 RHEB RHO RHOC RIMS2 RLBP1 RNASE1 RNASET2 ROBO4 ROM1 RP1 RPL10 RPL10A RPL11 RPL12 RPL13 RPL13A RPL14 RPL15 RPL18 RPL18A RPL21 RPL22 RPL23 RPL23A RPL24 RPL26 RPL27 RPL27A RPL29 RPL3 RPL30 RPL31 RPL32 RPL34 RPL35 RPL35A RPL36 RPL36A RPL37 RPL37A RPL38 RPL39 RPL4 RPL41 RPL5 RPL6 RPL7 RPL7A RPL9 RPLP0 RPS11 RPS12 RPS13 RPS15 RPS15A RPS16 RPS17 RPS18 RPS19 RPS2 RPS20 RPS23 RPS24 RPS25 RPS27 RPS27A RPS28 RPS29 RPS3 RPS3A RPS4X RPS5 RPS6 RPS7 RPS8 RPS9 RPSA RRH RRM2 RS1 RSKR RSPH1 RTBDN RTN4 RXRG S100A1 S100A10 S100A11 S100A13 S100A4 S100A9 SAC3D1 SAG SAMD7 SAT1 SCG3 SELENOF SELENOP SELENOW SEPTIN4 SERPINI1 SGIP1 SGO1 SGO2 SH3BGRL3 SINHCAF SIX6 SLC16A1 SLC1A3 SLC24A1 SLC24A2 SLC25A6 SLC38A5 SLC39A5 SLC44A1 SLC4A10 SLC4A7 SLC6A6 SLITRK2 SLN SMC2 SMC4 SMIM40 SNAP25 SNCB SNX10 SORBS2 SOX2 SPARCL1 SPC25 SPINK4 SPP1 SRGN SRSF5 SSTR2 STAC2 STMN2 STX3 SYT1 TACC3 TAF1D TAF7 TAFA3 TAOK3 TCF4 TF TFF1 TFPI2 THBS4 TJP3 TKT TLCD3B TMEM196 TMEM215 TMEM230 TOB1 TOP2A TPRX1 TPX2 TRDN TREM2 TROAP TRPM1 TSC22D3 TSC22D4 TTC39C TTR TTYH1 TUBA1A TUBA1B TUBB4B TULP1 TYMP TYROBP UBAP1L UBB UBE2C UBE2S UBE2T UNC119 UQCR11 VAMP2 VAMP8 VDAC1 VIM VSX1 VSX2 VXN WBP2 WIF1 WLS YBX3 YPEL2 ZBTB20 ZFAND2A ZFP36 ZFP36L1 ZNF106 ZNF483

Column: 42003_2023_5732_MOESM5_ESM.xlsx-Supplementary_Data_3-Supplementary_Data_3_Top_100_marker_genes_in_different_cell_subpopulations
Caption: identified subpopulations in each cell type. Ten cell subpopulations were detected in CPL (Fig. **3**)  Supplementary Data 3
Genes (1228): AANAT ABCA4 ABHD14A ABHD3 ACAT2 ACBD3 ACP5 ACTA2 ACTB ACTG1 ADCY1 ADSS2 AEN AGAP1 AHCY AHI1 AHSA1 AIPL1 AK4 AKAP9 AKR1B1 AKR7A2 ALDOA AMER2 AMOTL2 ANAPC11 ANAPC16 ANKRD33 ANKRD33B ANLN ANP32B ANP32E AP2B1 AP2S1 APEX1 APLP1 APLP2 APOLD1 APP ARF1 ARGLU1 ARHGAP11A ARHGAP11B ARHGEF11 ARHGEF39 ARID1A ARL4A ARL4C ARL4D ARL6IP1 ARLN ARR3 ASH1L ASPM ATAD2 ATAD5 ATCAY ATF3 ATF4 ATF5 ATF6B ATP1A3 ATP2A2 ATP2B1 ATP5F1A ATP5F1B ATP5F1C ATP5F1E ATP5MC1 ATP5ME ATP5MF ATP5PD ATP5PF ATP5PO ATRX AURKA AURKB AUTS2 BAG3 BASP1 BATF3 BAZ1B BBC3 BCL11A BCL11B BCLAF1 BEX1 BEX3 BHLHE41 BIRC5 BLM BLOC1S1 BNIP3 BNIP3L BRD8 BSG BTBD17 BTBD8 BTF3 BUB1 BUB1B BUB3 BUD31 C11orf87 C14orf39 C17orf67 C1QL1 C1QTNF9B C1orf115 C1orf35 C1orf52 C7 C7orf33 CA10 CA2 CACYBP CADM1 CADM2 CADPS CALM1 CALM2 CALR CAMK1D CAMK2B CANX CARHSP1 CBX1 CCDC136 CCDC141 CCDC181 CCDC34 CCDC88A CCNA1 CCNA2 CCNB1 CCNB2 CCNE1 CCNE2 CCNG1 CCNI CCT2 CCT3 CCT4 CCT5 CD24 CD63 CD81 CD9 CDC20 CDC25B CDC25C CDC42EP3 CDC45 CDCA2 CDCA3 CDCA4 CDCA5 CDCA7 CDCA8 CDHR1 CDK1 CDKN1A CDKN2C CDKN2D CDKN3 CDR2 CDT1 CDV3 CEBPB CEBPD CELF4 CENPA CENPC CENPE CENPF CENPH CENPL CENPM CENPU CENPW CENPX CEP152 CEP290 CEP41 CEP55 CEP70 CEP97 CERT1 CFL1 CGAS CHAF1A CHCHD2 CHD4 CHD6 CHML CHORDC1 CHRNA3 CHTOP CIAO2B CIP2A CIRBP CISD2 CIT CITED2 CKAP2 CKAP2L CKAP5 CKB CKS1B CKS2 CLMP CLSPN CLSTN1 CNGB1 CNIH4 CNTN2 CNTNAP2 COA8 COBL COCH COPB2 COQ10B COTL1 COX14 COX17 COX5A COX6C COX7A2 COX7C COX8A CPAP CPE CPLX3 CPLX4 CPSF6 CRABP2 CREB5 CRMP1 CRX CSDE1 CSTF2T CXCR4 CXXC5 CYP26A1 DACH1 DAP3 DARS1 DBI DCDC1 DCT DCTN3 DCTPP1 DCX DDB2 DDIT4 DDRGK1 DDX39B DDX3Y DDX5 DEPDC1 DEPDC1B DGUOK DHFR DHRS2 DIAPH3 DIPK2A DLGAP5 DLL3 DNAJA1 DNAJA4 DNAJB1 DNAJB6 DNAJB9 DNAJC9 DNMT1 DNPH1 DOK6 DPP10 DPYSL3 DRAP1 DSCC1 DSEL DST DTD1 DUT DYNC2I2 DYNLL1 DYNLT1 DYNLT2B E2F2 E2F8 EBF1 EBF3 ECH1 ECHDC2 ECT2 EEF1A1 EEF1B2 EEF2 EFHC1 EGFLAM EGR1 EI24 EIF1 EIF3E EIF3F EIF4A2 EIF4EBP1 EIF4G2 EIF5 ELAVL3 ELAVL4 ELOB ELP2 EMX1 ENAH ENDOG ENO1 ENO2 EPB41L2 EPB41L3 EPCAM EPHA2 EPHA4 EPHX2 EPRS1 EPS8L2 ERCC6L ESAM ESCO2 ESF1 EXO1 EZH2 F5 FADS1 FAM107A FAM111B FAM161A FAM162A FAM184A FAM20B FANCI FAS FAU FBL FBLN1 FBXO22 FBXO43 FBXO5 FDPS FEN1 FEZ1 FILIP1L FKBP1A FLRT2 FOS FOXG1 FOXM1 FOXP2 FSCN1 FSTL5 FTH1 FTL FUS FXYD5 G2E3 GADD45A GADD45G GAP43 GAPDH GAS2L3 GDAP1 GDAP1L1 GDNF GET1 GGCT GGNBP2 GINS2 GLO1 GMNN GNAT2 GNB3 GNG5 GNGT1 GNGT2 GOT1 GPATCH2L GPBP1 GPI GPM6A GPSM2 GPX1 GPX4 GREM2 GSG1 GSTP1 GTSE1 GUCA1A GUCA1B GUCA1C GUCY1A2 GUK1 H1-0 H1-1 H1-10 H1-2 H1-3 H1-4 H1-5 H2AC12 H2AC14 H2AC16 H2AC17 H2AC20 H2AC25 H2AC6 H2AX H2AZ1 H2AZ2 H2BC11 H2BC5 H2BC9 H3-3A H3-3B H3C2 H3C3 H4C3 HBB HBEGF HDDC2 HEG1 HELLS HERC5 HES4 HES6 HINT1 HIPK1 HIPK2 HIRIP3 HJURP HK2 HLA-DPB1 HLA-DQB1 HLF HMGB1 HMGB2 HMGB3 HMGN1 HMGN2 HMMR HMX2 HNRNPA0 HNRNPA1 HNRNPA2B1 HNRNPA3 HNRNPC HNRNPD HNRNPDL HNRNPH1 HNRNPK HNRNPM HNRNPU HOXB2 HOXB3 HOXB7 HOXC9 HP1BP3 HPCA HSD17B11 HSP90AA1 HSP90AB1 HSP90B1 HSPA1A HSPA1B HSPA5 HSPA6 HSPA8 HSPB1 HSPD1 HSPE1 HSPH1 HTR1A HYLS1 IARS1 ID1 ID2 IDH1 IDH2 IFI27 IFI6 IFT25 IGDCC3 IGFBP2 IK ILF2 ILF3 IMPDH1 IMPG1 IMPG2 INA INCENP INHBB INPP5D INSIG1 INSM1 INTS12 IPO9 IQGAP2 IRF2BP2 IRX5 ISG20 ITM2C JMJD6 JPT1 JUN JUND KARS1 KCNH6 KCNK3 KCNV2 KDM6B KHDC4 KHSRP KIAA0586 KIAA1614 KIF11 KIF14 KIF15 KIF18A KIF20A KIF20B KIF21B KIF22 KIF23 KIF2C KIF3A KIF5B KIFC1 KLF11 KLF13 KLF5 KLF7 KMT2E KNL1 KNSTRN KPNA2 KRT10 LAMTOR2 LAPTM4B LARS1 LBR LDHA LGALSL LGI2 LGMN LIG1 LIMD2 LMCD1 LMNB2 LMO4 LMO7 LMOD1 LOXL1 LRFN2 LRR1 LRRC75A LRRTM2 LSAMP LSM2 LSM4 LSM5 LUC7L3 LUZP1 MAB21L1 MACROH2A1 MACROH2A2 MAD2L1 MAK MANF MAP1B MAP1LC3A MAP1LC3B MAP2 MAP3K1 MAP4K4 MAPRE1 MARCHF1 MARCHF6 MARCHF7 MARCKS MARCKSL1 MASTL MATK MCM10 MCM3 MCM4 MCM5 MCM6 MCM7 MDFI MED10 MEGF10 MEIOC MEIS2 MESP1 MEX3A MGLL MGME1 MICOS10 MICOS13 MIF MIS18BP1 MKI67 MLEC MLLT11 MNS1 MORF4L2 MPP4 MRFAP1 MRPL18 MRPL23 MRPS18B MSH6 MT-ATP6 MT-ATP8 MT-CO1 MT-CO2 MT-CO3 MT-CYB MT-ND1 MT-ND2 MT-ND3 MT-ND4 MT-ND4L MT-ND5 MT1F MT1X MTERF2 MTHFD1 MXD3 MYBL2 MYDGF MYEF2 MYH10 MYL4 MYL6 MYT1L MZT1 MZT2B NAA16 NAA38 NABP2 NACA NANOS1 NARS1 NCAPD3 NCAPG NCBP2AS2 NCBP3 NCOR2 NDC80 NDRG3 NDUFA11 NDUFA13 NDUFA3 NDUFAB1 NDUFB1 NDUFB11 NDUFB2 NDUFB4 NDUFB7 NDUFC2 NDUFS5 NDUFS6 NECTIN4 NEDD4L NEFM NEGR1 NEK2 NENF NES NEUROD1 NFIB NHLH1 NHLH2 NHP2 NICOL1 NIPBL NKAIN4 NKTR NKX6-1 NLRP1 NMB NME1 NMU NNAT NOP53 NOP56 NOVA1 NOVA2 NPM1 NPPC NPTX1 NR1D1 NR2F2 NR4A2 NRM NRN1 NRXN1 NSA2 NSG1 NT5DC2 NUCKS1 NUDT14 NUF2 NUP58 NUSAP1 OAZ1 OCIAD2 ODC1 OGFRL1 OLAH OLFM1 ONECUT2 OTX2 P4HA1 P4HB PABPC1 PAICS PANK3 PARPBP PBK PBX1 PCBP2 PCBP4 PCDH8 PCLAF PCM1 PCNA PCP2 PCP4 PCSK1N PCSK2 PDC PDE6H PDIA3 PDIA6 PDK1 PDLIM1 PDLIM3 PEG10 PERP PET100 PFDN2 PFDN5 PFDN6 PFN1 PGAM1 PGF PGK1 PHF19 PHLDA1 PHLDA3 PHPT1 PIF1 PIK3R1 PIMREG PKIB PKM PKMYT1 PLAAT1 PLEKHA5 PLEKHB1 PLEKHH3 PLIN2 PLK1 PLK2 PLK3 PLPPR3 PLTP PMAIP1 PMEL PNISR PNMA8A POLD3 POLQ POLR1D POLR1F POLR2I POLR2J3 POLR2K POLR2L POLR3K POMP POU3F1 POU3F2 PPA1 PPIA PPIB PPM1D PPP1R15A PPP1R17 PPP2R5C PPP4R4 PRAME PRC1 PRDM1 PRDX1 PRDX2 PRDX5 PRIM1 PRKAB1 PRKDC PRMT1 PROM1 PRP4K PRPF6 PRPH2 PRR11 PRTFDC1 PRXL2A PSAP PSMA4 PSMA7 PSMB3 PSMB6 PSMB7 PSMD4 PSRC1 PTGFR PTMA PTMS PTPN13 PTPRO PTTG1 PUF60 PWWP3A PXDC1 PXMP2 QPRT RACGAP1 RACK1 RAD21 RAD51AP1 RAD51C RAD54L RALGPS2 RAMP1 RANBP1 RAX RAX2 RB1CC1 RBBP8 RBFOX2 RBIS RBM39 RBMX RBP1 RBP3 RBP4 RBX1 RCC1 RCN1 RCOR2 RCVRN RD3 REC8 REEP4 REEP5 REEP6 RELB REV1 RFC3 RGCC RGS16 RGS2 RHEB RHOT1 RIMS2 RMND1 RND3 RNF157 RNF5 RNF6 RO60 ROBO2 ROGDI ROMO1 RORB RP1 RP1L1 RPA3 RPL10 RPL10A RPL11 RPL12 RPL13 RPL13A RPL14 RPL15 RPL17 RPL18 RPL18A RPL21 RPL22 RPL22L1 RPL23 RPL23A RPL24 RPL26 RPL27 RPL27A RPL28 RPL29 RPL3 RPL30 RPL31 RPL32 RPL34 RPL35 RPL35A RPL36 RPL36A RPL37 RPL37A RPL38 RPL39 RPL4 RPL41 RPL5 RPL6 RPL7 RPL7A RPL8 RPL9 RPLP0 RPLP1 RPLP2 RPS10 RPS11 RPS12 RPS13 RPS14 RPS15 RPS15A RPS16 RPS17 RPS18 RPS19 RPS2 RPS20 RPS21 RPS23 RPS24 RPS25 RPS26 RPS27 RPS27A RPS28 RPS29 RPS3 RPS3A RPS4X RPS4Y1 RPS5 RPS6 RPS7 RPS8 RPS9 RPSA RRAD RRM1 RRM2 RS1 RSRC2 RTBDN RTKN2 RTN1 RTN3 RTN4 RUSC1 RXRG S100A6 SAC3D1 SACK1D SAFB2 SALL1 SALL3 SAPCD2 SAR1A SARAF SARS1 SAT2 SBK1 SCG2 SCG3 SCG5 SCN2A SCOC SEC11C SELENOH SELENOK SELENOO SELENOW SEMA3C SEMA5A SEMA6D SEPTIN11 SEPTIN2 SEPTIN3 SEPTIN4 SEPTIN7 SERF2 SERINC3 SERPINB6 SERPINH1 SESN2 SEZ6L SF3B6 SFPQ SFRP2 SGK1 SGK3 SGO1 SGO2 SH3BGRL3 SH3BP5 SHCBP1 SHD SHOX2 SIVA1 SIX6 SKA1 SKA3 SKP1 SLBP SLC16A3 SLC17A7 SLC1A2 SLC20A1 SLC24A5 SLC25A5 SLC35B2 SLC38A5 SLC3A2 SLIT3 SMC1B SMC2 SMC3 SMC4 SMDT1 SMIM14 SNRNP25 SNRPD2 SNRPE SNRPG SNX3 SOD1 SON SOX11 SOX4 SPAG5 SPARC SPC24 SPC25 SPCS1 SPCS2 SPTBN1 SPTY2D1 SREK1 SRP14 SRP9 SRRM1 SRRM4 SRSF1 SRSF10 SRSF2 SRSF3 SRSF7 SSB SSBP3 SSR2 ST6GALNAC5 ST7 STK17A STMN1 STMN2 STRADB STRAP SUMO2 SUN2 SUPT16H SUSD2 SUZ12 SYNE2 SYP SYT5 TACC3 TAF1D TAF7 TAFA4 TAGLN2 TAGLN3 TAX1BP1 TBCA TCEA1 TCEAL2 TCEAL9 TCF19 TCF4 TCP1 TDG TECR TENT5A TERT TFF1 THRB TK1 TLCD3B TLE5 TLK2 TM2D3 TMA7 TMBIM6 TMED10 TMED2 TMED4 TMED9 TMEM106C TMEM108 TMEM132A TMEM14B TMEM14C TMEM230 TMEM35A TMEM54 TMEM98 TMF1 TMSB10 TMSB4X TMX1 TNFRSF10B TOMM20 TOP1 TOP2A TPBG TPD52 TPI1 TPMT TPR TPST1 TPT1 TPX2 TRA2A TRA2B TRIB3 TRIM59 TRMT9B TROAP TTC3 TTC9B TTK TTN TUBA1A TUBA1B TUBA1C TUBA4A TUBB TUBB2B TUBB4B TUBG1 TUG1 TUT4 TXNIP TXNL1 TYMS UBA52 UBALD2 UBB UBC UBE2C UBE2E2 UBE2E3 UBE2S UBE2T UBL5 UBXN1 UBXN4 UCP2 UGCG UNC119 UNC5B UNG UPF2 UQCC2 UQCR10 UQCR11 UQCRB UQCRH UQCRQ USP1 USP2 USP6NL USP8 UTP23 VAMP2 VDAC1 VKORC1 VTN VXN WFDC1 WSB1 XRCC2 XRCC4 YBX1 YWHAB YWHAE YWHAQ ZBTB35 ZBTB38 ZFAND2A ZFAND5 ZFHX4 ZNF462 ZNF503 ZNF622 ZNF704 ZWINT

Column: 42003_2023_5732_MOESM6_ESM.xlsx-Fig_1c-Fig_1c_Representative_gene_markers_identified_for_each_cell_type
Caption: has been deposited in the Gene Expression Omnibus (GEO) database with the accession of GSE2**4**  Supplementary Data 4
Genes (45): AIF1 APOE ARR3 BIRC5 C1QA CA10 CABP5 CAMK2B CDCA7 CLU CNGA1 CRX GLUL GNAT1 GNB3 GNGT2 GUCA1C HELLS HLA-DPA1 HLA-DRA KIF14 LRTM1 MCM3 MKI67 NR2E3 NRL OPN1LW PCNA PDE6A PDE6G PDE6H PTPRC RCVRN RHO RLBP1 RXRG THRB TMEM215 TOP2A TPX2 TRPM1 UBE2C VIM VSX1 VSX2

Column: 42003_2023_5732_MOESM6_ESM.xlsx-Fig_3b-Fig_3b_The_relative_expression_of_top_marker_genes_of_each_CPL_subpopulation_across_all_subpopulations
Caption: has been deposited in the Gene Expression Omnibus (GEO) database with the accession of GSE2**4**  Supplementary Data 4
Genes (44): ARR3 ASPM BNIP3 CENPF DDX1 DDX39B DNAJB1 DST ELAVL4 ENO1 FSTL5 GNB3 GNGT1 GUCA1A GUCA1C H1-0 H1-10 H1-2 H1-5 H2AC20 H2AC25 H2AZ1 H3-3A H4C3 HMGB2 HSP90AA1 HSPA1A HSPA1B HSPB1 LDHA NUSAP1 PCP2 PDC PEG10 PKM PTTG1 RTBDN SOX11 STMN2 TFF1 TOP2A TUBA1A TUBA1B UBE2C

Column: 42003_2023_5732_MOESM6_ESM.xlsx-Fig_3e-Fig_3e_The_relative_expression_of_top_marker_genes_of_each_RL_cell_subpopulation_across_all_subpopulations
Caption: has been deposited in the Gene Expression Omnibus (GEO) database with the accession of GSE2**4**  Supplementary Data 4
Genes (22): ASPM BAG3 BNIP3 C11orf87 C14orf39 CALR CENPF DNAJB1 GNGT1 HMGB2 HSPA1A HSPA1B HSPA6 HSPB1 HSPH1 LDHA MKI67 PGK1 SERPINH1 TOP2A UBC UBE2C

Column: 42003_2023_5732_MOESM6_ESM.xlsx-Fig_3h-Fig_3h_The_relative_expression_of_top_marker_genes_of_each_MKI67_PhrD_cell_subpopulation_across_all_subpopulations
Caption: has been deposited in the Gene Expression Omnibus (GEO) database with the accession of GSE2**4**  Supplementary Data 4
Genes (30): AKR1B1 ARL6IP1 ASPM BBC3 CCNB1 CCNB2 CCNE2 CDC20 CDCA3 CDKN2D CENPE CENPF CENPX GADD45A GNB3 H1-2 H1-4 H1-5 H2AC25 H2AC6 H4C3 HSP90B1 KPNA2 MKI67 PDC PLK2 PTTG1 SAC3D1 UBE2C UBE2S
